Paper: PMC10030935
Source: Rummagene, which extracts columns of genes from supplementary tables. Genes are given as human symbols even where the study used another organism, and not in the table's order.

Column: fneur-14-1145737.nxml--Unnamed_14
Caption: genes, from which 7 (CNTNAP5, NAT1, NATP, MTDH, RIMS2, VWA8, and RBFOX1) are protein-coding (**Table 2**)  Suggestive genomic loci for sNfL measures in BiDirect and the meta-analysis with ASPS-FamCNTNAP5-NAT1, NATPMTDHRIMS2VWA8RBFOX1ACTG2, TPRKBaDMXL1COL23A1NAT1
Genes (8): CNTNAP5 COL23A1 DMXL1 MTDH NAT1 RBFOX1 RIMS2 VWA8

Column: Table_1.XLSX-Suppl_Table_4-Unnamed_6
Caption: with sNfL levels in individuals without neurological conditions (Table 2, Supplementary material 2, 3, **Supplementary Table 3**)  Click here for additional data file
Genes (9): ACTG2 AKT1 FURIN MMP13 MYH9 RAB8A RICTOR RIMS2 TP53

Column: Table_1.XLSX-Suppl_Table_5-Unnamed_6
Caption: with sNfL levels in individuals without neurological conditions (Table 2, Supplementary material 2, 3, **Supplementary Table 3**)  Click here for additional data file
Genes (10): ACTG2 AKT1 COL23A1 DMXL1 FURIN MYH9 RAB8A RICTOR RIMS2 TP53
